Paper: PMC7753319
Gene lists read by software from the paper's tables and supplementary files (Rummagene). Names were converted to human gene symbols, whatever the organism studied; row order is not kept.

Column: fimmu-11-603341.nxml--Gene
Caption: HR, 95CI% and p-value of each included gene in the model are shown in **Table 1**  Multivariate Cox proportional hazard regressionTMSB15AMAVSS100A16FABP6PLTPIFIH1F2RCSRP1APOBEC3CSEMA5AGDNFNMBBMPR1AEGFRBIDCDK4
Genes (16): APOBEC3C, BID, BMPR1A, CDK4, CSRP1, EGFR, F2R, FABP6, GDNF, IFIH1, MAVS, NMB, PLTP, S100A16, SEMA5A, TMSB15A
